Paper: PMC13723579
Gene lists read by software from the paper's tables and supplementary files (Rummagene). Names were converted to human gene symbols, whatever the organism studied; row order is not kept.

Column: 262_2026_4610_MOESM1_ESM.docx-0-Disease_control_versus_progressive_disease
Genes (20): ANKS4B, APOL3, APOL6, BIRC3, CDHR5, FCRL3, GBP1, GBP4, GIMAP7, GPRC5D, HLA-B, KLRC1, LOC105372204, NLRC3, NLRC5, ORM1, SEPTIN6, SERPINB4, SLC7A5, SOX2
